Source: Rummagene, which extracts columns of genes from supplementary tables. Genes are given as human symbols even where the study used another organism, and not in the table's order.

Genes (15): CD274 CD80 CD86 CTLA4 IL10 IL2 PDCD1 PHGDH PSAT1 PSPH SFXN1 SLC1A5 SLC38A1 SLC38A2 SLC6A14
Column: fphar-16-1646217.nxml-TABLE_1-Primers

Paper: PMC12855131
